Paper: PMC8669006
Source: Rummagene, which extracts columns of genes from supplementary tables. Genes are given as human symbols even where the study used another organism, and not in the table's order.

Column: 41598_2021_Article_3355.nxml--Upstream_regulator
Caption: comparison. The significant upstream regulators that may explain observed gene expression changes (Z-score > **2**)  Significantly enriched upstream regulators among DEGs identified in disease severity cohorts using Ingenuity Pathway Analysis (IPA). Upstream regulators were considered significant with an adjusted p-value ≤ 0.05 and an activation z-score of ≥ 2 or ≤ − 2MRTFBSRFMRTFAIL1AFADD
Genes (5): MRTFB, SRF, IL1A, MRTFA, FADD

Column: 41598_2021_3355_MOESM3_ESM.xlsx-S4-Table_S4_List_of_differentially_expressed_genes_DEGs_identified_in_each_cohort_comparison_FDR_0_05; 41598_2021_3355_MOESM3_ESM.xlsx-S5-Unnamed_1
Caption: all treated cattle in 2017 were given first treatment scores of 1 (Supplementary Table **S1**)  Supplementary Tables
Genes (83): WFDC2, ALOX15, SAMD9, ZBTB3, DNAH17, KRT25, HEMGN, SLC18A2, CD27, SERPINB2, FAM3B, GLT1D1, SH3BGRL2, LST1, GYPA, COL5A3, MARCO, PPP1R13L, GTF2F2, CALD1, OLA1, ARNT, SACK1F, TLL2, RAB3IP, RYR1, MS4A8, MRC2, PAPLN, SBSN, GP5, MYO1H, SERPINB4, AGO2, H2AC6, ANXA4, PRG3, CFB, ITGA4, GNAO1, SPP1, CD177, CEP152, CASS4, KRT23, PPP1R3E, FAM110B, POR, MCF2L, RAB8A, DCLK2, DSG1, SPINK5, PGLYRP1, OCLN, TRIP10, KRT14, CDSN, BDKRB1, AZU1, KRT10, S100A8, LMF1, CAMP, DSP, RNASE2, PKP1, LRG1, CXCL12, CDH2, MGARP, SLC9A7, CTSK, DMKN, AANAT, LTF, CLEC12A, BNC2, PTX3, MPO, ABCC11, KRT5, SPTA1

Column: 41598_2021_3355_MOESM3_ESM.xlsx-S6-Unnamed_1; 41598_2021_3355_MOESM3_ESM.xlsx-S6-Unnamed_8
Caption: all treated cattle in 2017 were given first treatment scores of 1 (Supplementary Table **S1**)  Supplementary Tables
Genes (5): CFB, ALOX15, MCF2L, MARCO, SLC18A2

Column: 41598_2021_3355_MOESM3_ESM.xlsx-S11-Table_S11_STRING_identifiers_and_interaction_scores_combined_score_0_400
Caption: all treated cattle in 2017 were given first treatment scores of 1 (Supplementary Table **S1**)  Supplementary Tables
Genes (44): PGLYRP1, CEP152, CLEC12A, DMKN, KRT5, CD163, RAB3IP, DSG1, CDSN, HEMGN, SERPINB3, CTSK, AZU1, LTF, GYPA, KRT10, CXCL12, HLA-A, CTSG, KRT14, ITGA4, MARCO, LRG1, HBG1, PRG3, ANXA4, DNAH17, MPO, CD177, BDKRB1, CASS4, KRT25, KRT23, DYNLL1, CDH2, CD27, CFB, AGO2, LAMB2, CAMP, RNASE2, CLEC7A, COL5A3, DSP

Column: 41598_2021_3355_MOESM3_ESM.xlsx-S11-Unnamed_1
Caption: all treated cattle in 2017 were given first treatment scores of 1 (Supplementary Table **S1**)  Supplementary Tables
Genes (44): ITGA4, CLEC7A, MS4A8, LRG1, PKP1, GNAO1, RNASE2, CLEC12A, SPINK5, KRT10, OCLN, CAMP, SPTA1, DYNLL1, S100A8, PRG3, RAB8A, TLL2, PTX3, PGLYRP1, DSG1, CXCL12, SPP1, LTF, SERPINB3, H2AC6, SERPINB4, IGLL5, RAB3IP, KRT14, MARCO, MPO, LAMB2, SBSN, KRT23, CD200R1, DSP, HLA-A, CTSG, KRT25, GP5, KRT5, HLA-C, CTSK

Column: 41598_2021_3355_MOESM3_ESM.xlsx-S12-Table_S12_List_of_differentially_expressed_genes_DEGs_identified_through_DESeq2_analysis_of_deviance_ANODEV_FDR_0_10
Caption: all treated cattle in 2017 were given first treatment scores of 1 (Supplementary Table **S1**)  Supplementary Tables
Genes (62): ZNF350, TMEM181, RINL, CDSN, SLC18A2, DMKN, CD27, ZBTB3, PAQR8, MARCO, ITGA4, OCLN, PGLYRP1, SBSN, GYPA, NEBL, ARHGEF17, RWDD2A, SPINK5, VRK1, MYO1H, MPO, GNAO1, SACK1F, TNF, PRG3, KRT14, DCLK2, KRT5, LMF1, CPNE8, CTSK, H3C8, CLEC12A, COL5A3, PKP1, DSP, AANAT, GTF2F2, ZNF557, MCF2L, CXCL12, CD177, ALOX15, PPP1R13L, AZU1, KRT10, SYCP3, CFB, POR, SH3BGRL2, DSG1, ANXA4, KRT25, TRIP10, MS4A8, CAMP, PCDH1, PPP1R3E, CEP95, JUP, INPP4B
